Paper: PMC4062926
Source: Rummagene, which extracts columns of genes from supplementary tables. Genes are given as human symbols even where the study used another organism, and not in the table's order.

Column: ar4559-S3.docx-0-Supplementary_Table_3A; ar4559-S4.docx-0-Supplementary_Table_3A
Caption: were mapped to genes using Gene Relationships Across Implicated Loci (GRAIL) software (n = **3**)  Additional file 3: Table S3Network topology of the juvenile idiopathic arthritis (JIA) interactome: (A) Genes from the minimal essential network (MEN), that is, the top 10% of genes from the JIA interactome (ranked by degree (Deg) and bottleneck score (BN)). (B) JIA seed genes from the JIA interactome ranked by significance of deviation of observed network connectivity from expected (Disease Association Protein-Protein Link Evaluator (Dapple) algorithm, P ≤0.05). Orange = also present in minimal essential network (Figure 2B)  Click here for file
Genes (73): NINL, SUMO1, SORBS1, ATXN2, BTG1, MAPK9, BRAP, ATG5, MCM5, DGKZ, HLA-DRA, S100A9, CHD8, LRRFIP1, SRRM1, MIF, PRKCQ, IRF1, MCM3, COPS5, TRAF1, UBC, XBP1, CLTC, STAT1, FRA10AC1, S100A8, RPS6KB1, PYGB, FBXO25, ACAA2, STK3, SUPT16H, ELAC2, FASN, ZNF408, JDP2, RAF1, RPL17, HNRNPC, ARRB2, ALDH18A1, ELAVL1, TYK2, EIF4E2, RUNX3, ATP6V1B1, HSP90AA1, IGF2BP1, ACTA2, RUNX1, ID1, RPL23, BCL2L1, PTPRS, ESR1, RPL6, NCK2, CHEK2, PTPN11, SUMO2, STK24, LSM5, NOS2, TNFAIP3, TPX2, UBE2L3, FAS, BCL11A, DHX40, CCR5, ARID2, APP

Column: ar4559-S3.docx-0-Supplementary_Table_3A_3; ar4559-S4.docx-0-Supplementary_Table_3A_3
Genes (73): BCAT1, CUL3, VCP, TAP2, PTPN2, STAT3, ZFP36L1, MAGEF1, LNPEP, CKAP5, LAMA1, SCNN1A, SLX4IP, MAGI3, F2, CAND2, ZNF219, FLT4, UNC13B, YWHAE, ARRB1, DMRTB1, KSR1, GLS, YWHAQ, ATG13, JAG1, CEP97, CHRD, THADA, PCLAF, IL2RB, CNOT6, CENPN, LTBR, AMBRA1, POLR3G, ZBP1, C5, COG6, CCR3, CLIC4, SCAF11, ARHGAP1, HM13, TESK1, PTRH2, MAPKAPK5, HLA-DRB5, ZFPM1, MYLK2, ALDH2, UBD, HSP90AB1, TECPR1, PRDM1, NRBF2, BAIAP2L1, CLASP2, EPHB3, HLA-DRB3, PTPN22, FN1, CUL1, TSEN2, GRB2, MDK, VANGL1, UBP1, LTF, HLA-DRB1, ZNF217, AZIN1

Column: ar4559-S3.docx-0-Supplementary_Table_3A_6; ar4559-S4.docx-0-Supplementary_Table_3A_6
Genes (72): RAD21, YWHAB, CDK2, BRCA1, SIRT7, AP4B1, JUN, SH3KBP1, PMEPA1, JMJD1C, HGS, CUL5, HDAC1, CTNNB1, CAND1, RAD51B, FBXL2, NEDD4, YWHAZ, VCAM1, CD72, LCK, TP53, SH2B3, VHL, ARHGEF28, LRP4, MYC, SLC38A2, HLA-DQA1, PLA2G4A, CSNK2A1, MDM2, ATP1B1, RUSC2, EIF4A3, SIRT3, SPRED2, NAA25, SIT1, ITGA4, HSPA8, GRIK3, CUL2, THUMPD2, SMURF1, GINS1, TRAFD1, SHC1, CTBP2, MAPK6, KHDRBS1, EP300, EEF1A1, ZNRF3, AMH, NEDD8, PSMC5, RAC1, SRC, EGFR, ANXA11, DCLRE1B, FYN, FBXO6, RMI2, NGF, ZBTB10, HDAC5, CCN2, TRAF3, STAT4

Column: ar4559-S3.docx-0-Unnamed_9; ar4559-S4.docx-0-Unnamed_9
Genes (29): CUL4A, RUVBL2, CASP8, SH3GL2, STUB1, SMARCA4, ERBB2, TRIM28, TRAF6, UBQLN4, COMMD9, FOS, MAP3K5, AKT1, JAZF1, METTL17, TP53BP1, NOTCH1, MAGOH, CCR1, CCT5, IKBKG, TFAP4, RARA, HNRNPA1, TERF2, LIG4, UBL4A, CBL

Column: ar4559-S3.docx-1-Supplementary_Table_3B; ar4559-S4.docx-1-Supplementary_Table_3B
Genes (54): SLC39A2, TNFAIP3, AHI1, TYK2, IL2RB, TRAFD1, KCNK3, PEBP4, RAF1, IL6, STAT4, MYH13, HLA-DRB5, GINS1, CACNG3, NDRG2, SIT1, LRRFIP1, ARHGAP31, IL21, IL15, HLA-DQA1, TMEM39A, RASGEF1C, PTPN2, MIF, CLIC4, HLA-DQA2, HLA-DOB, ENPP1, PLA2G4A, LTF, IL2RA, IL6R, CEP97, PTPN11, MOXD1, DCLRE1B, RNFT1, BAIAP2L1, SH2B3, ZNRF3, IL2, CHRNG, ENTPD1, ATMIN, KSR1, HLA-DRA, PTPN22, HLA-DQB1, NFKBIZ, HECTD4, STAT1, VPS13B
